Paper: PMC6104124
Gene lists read by software from the paper's tables and supplementary files (Rummagene). Names were converted to human gene symbols, whatever the organism studied; row order is not kept.

Column: fimmu-09-01800.nxml--Target_mRNA
Caption: in a final volume of 20 µl. The primers used are listed in Table **1**  Primers used for qPCRCSF1RE2.2IRF7XCR1IL-1bIRF4ZBTB46MAFBFLT3SIRPαβ-actinTLR1TLR2TLR3TLR4TLR5TLR6TLR7TLR8TLR9TLR10
Genes (17): CSF1R FLT3 IRF4 IRF7 MAFB TLR1 TLR10 TLR2 TLR3 TLR4 TLR5 TLR6 TLR7 TLR8 TLR9 XCR1 ZBTB46
